Source: Rummagene, which extracts columns of genes from supplementary tables. Genes are given as human symbols even where the study used another organism, and not in the table's order.

Genes (16): AR CCR2 IFNG IFNGR1 IL12RB1 IL12RB2 IL23R IRF1 IRF8 JAK1 MCTS1 RORC SPPL2A STAT1 TYK2 ZNFX1
Column: v1.xml-Table_2-Gene

Paper: PMC12539790
